Paper: PMC3520852
Gene lists read by software from the paper's tables and supplementary files (Rummagene). Names were converted to human gene symbols, whatever the organism studied; row order is not kept.

Column: pone.0051324.s002.xlsx-Sheet1-Gene_name
Caption: of Quantitative Real-Time PCR Experiments (MIQE) guidelines [38] as shown in Tables S1 and **S2**  Context sequences for each primer/probe pair. TaqMan® Gene Expression Assays were provided by Applied Biosystems Inc. (Carlsbad, California). The supplier also provided the interrogated reference sequences as well as locations of the anchor nucleotide, and the amplicon lengths. Context sequences were calculated according to established guidelines (Bustin SA et al. (2011) Clin Chem 57: 919–921). In the listed context sequences, the anchor nucleotide is highlighted in bolded text.(XLSX)  Click here for additional data file
Genes (7): BCL2, BIRC2, EPO, IL6, TLR2, TLR4, XIAP
